Gene lists read by software from the paper's tables and supplementary files (Rummagene). Names were converted to human gene symbols, whatever the organism studied; row order is not kept.

Genes (5): IL6, CXCL8, CCL2, ICAM1, PTGS2
Column: oncotarget-06-16471.nxml--Gene_Symbol
Caption: a set of 5 genes previously described as overexpressed in human lymphoid stromal cells [**1**]  Expression of lymphoid stromal cell genes in primed versus unprimed stromal cell subsetsP-valueIL8IL6CCL2PTGS2ICAM1

Paper: PMC4599283
